Paper: PMC11507918
Source: Rummagene, which extracts columns of genes from supplementary tables. Genes are given as human symbols even where the study used another organism, and not in the table's order.

Column: ijms-25-11043.nxml-Table_2-Protein
Genes (10): DYRK1A, GRB2, PTEN, PTPA, PTPN1, PTPN11, SH3KBP1, SIAH2, TESK1, ZHX2
